Paper: PMC5253135
Source: Rummagene, which extracts columns of genes from supplementary tables. Genes are given as human symbols even where the study used another organism, and not in the table's order.

Column: v1.xml-Table_3-gene
Genes (7): ACTB, CDH1, FN1, SNAI1, SNAI2, TWIST1, TWIST2
